Gene lists read by software from the paper's tables and supplementary files (Rummagene). Names were converted to human gene symbols, whatever the organism studied; row order is not kept.

Genes (19): CAMK2B CDH1 CDK5R2 CLDN7 DCX EPHA1 FGF19 GAP43 GRIA2 GRIK1 ID3 ITGB5 LCK MAPT NANOG NTRK2 POU5F1 SCN3A SLC17A6
Column: v1.xml-Table_1-INDUCED

Genes (19): ANOS1 CHRNB3 CYP26A1 DGKK DUSP6 EGR1 ETV4 ETV5 HTR7 KITLG NRXN3 P2RY1 PDZRN3 SPRY4 SSTR1 SYNDIG1L SYT2 TACR1 TMEM132C
Column: v1.xml-Table_2-INDUCED

Paper: PMC5924590
